Paper: PMC12463053
Gene lists read by software from the paper's tables and supplementary files (Rummagene). Names were converted to human gene symbols, whatever the organism studied; row order is not kept.

Column: ADVS-12-e00019-s006.csv--Unnamed_1
Genes (467): MICU1, ACSL3, ZFP36, AKR1C1, ALOXE3, PIK3CA, SMG9, SESN2, AR, MAPKAP1, NR1D2, FOXO4, FZD7, LONP1, VEGFA, BACH1, NFS1, AGPAT3, COX4I2, ACSF2, FADS1, SLC16A1, EZH2, SLC2A12, CHP1, GCH1, IDO1, CAMKK2, CBR1, STMN1, SMPD1, KDM5C, OSBPL9, BRPF1, ZEB1, JUN, MTCH1, HSPA5, RELA, TRIM21, CHMP6, PEBP1, PCK2, ZFP69B, NR5A2, PLIN2, TFAM, FTH1, PARP3, ALOX15B, GPT2, NOS2, TNFAIP3, AURKA, NT5DC2, MTDH, PPARD, GPX2, ATP6V1G2, BCAT2, ASNS, NDRG1, ATG7, PARP1, IL1B, KDM5A, MAPK1, VDAC2, PROK2, PRDX1, PHKG2, PANX2, MMP13, LIG3, CHMP5, DLD, HIC1, CREB5, PRKAA2, BRD7, MAP3K14, NEDD4, FTL, NCF2, ENO3, ELOVL5, ARRDC3, GABPB1, HIF1A, WIPI1, LPIN1, CGAS, MUC1, PARP2, CISD3, ULK1, SLC40A1, TXN, LRRFIP1, PARK7, SLC7A11, RRM2, TRIB3, IL6, FURIN, ISCU, GLRX5, LIFR, CLTRN, HNF4A, PEX2, FXN, IFNG, ATF2, GDF15, EMC2, NOX5, PTGS2, MAPK8, ABCC5, DAZAP1, RNF113A, SIRT2, TFAP2C, RIPK1, TIMM9, TMSB4X, USP11, GALNT14, JDP2, HDDC3, DPEP1, MIB2, TRIM46, TP63, IL33, KLF2, FABP4, MAFG, ACADSB, CS, PEX3, SNCA, CARS1, NEDD4L, CHAC1, POR, SIAH2, ENPP2, NUPR1, VCP, BRD3, ABCC1, MMD, ZNF419, CD44, PTPN6, STING1, LCN2, DPP4, CDC25A, ACVR1B, PGD, SELENOS, PRKCA, KRAS, SLC2A3, SLC2A8, GOT1, RPTOR, SIRT1, AKT1S1, BNIP3, SLC3A2, SAT1, IDH2, UBC, MPC1, MARCHF5, GLS2, COPZ1, WIPI2, RICTOR, TTPA, ALOX15, HAMP, PML, TRIB2, METTL14, DUOX2, DCAF7, RGS4, SREBF2, PARP4, SNX5, PANX1, ATF3, MDM2, ALDH3A2, CAPG, TGFBR1, KDM6B, ACSL4, AIFM2, PARP8, RARRES2, AGPS, TIMP1, BMAL1, NF2, CEBPG, AKR1C3, TRIM26, TLR4, ACO1, AHCY, EIF2AK4, IDH1, VLDLR, SENP1, SMAD7, MAPK14, CDH1, TERT, USP35, MAP1LC3A, AEBP2, NCOA4, KMT2D, ATG5, CPEB1, GSTM1, PTPN18, NNMT, PTEN, SOX2, ASAH2, AQP8, HSPB1, BID, MLST8, HRAS, AQP3, TXNRD1, FADS2, SLC11A2, PLIN4, AQP5, CDKN1A, FBXW7, HMGB1, GJA1, SIRT3, LURAP1L, PRDX6, HSF1, DNAJB6, CA9, SLC39A7, SREBF1, CDKN2A, EGFR, NOX4, LYRM1, MS4A15, YAP1, PHF21A, GCLC, DUOX1, CXCL2, ATG16L1, SRSF9, LPCAT3, GSK3B, PDSS2, MTOR, STEAP3, TBK1, DUSP1, MYB, CYBB, ARF6, DDIT3, PARP9, FH, YTHDC2, AKR1C2, NQO1, PEX10, KIF20A, MTF1, VDR, GPAT4, SCD, PARP11, BECN1, GPX4, PLA2G6, PRKAA1, ATM, BAP1, PRR5, MT1G, RPL8, PEX6, FAR1, MAPK9, PARP12, TSC1, MAPK3, ALOX12B, MGST1, PPARG, PARP14, TFRC, NRAS, ALB, KLHDC3, KDM4A, ETV4, SETD1B, TUBE1, ACOT1, BRD2, GAA, CDCA3, MT3, NFE2L2, STK11, CP, CREB3, CTSB, SLC2A14, CIRBP, GABARAPL2, DDR2, TGFB1, CFL1, PARP16, CAV1, ALOX5, CAT, EGLN2, SLC2A1, FLT3, CDO1, AMN, SLC1A5, ELAVL1, PPP1R13L, SP1, QSOX1, TOR2A, HSD17B11, PEX12, GABARAPL1, ADAMTS13, WWTR1, CCDC6, CHMP1A, STAT3, OXSR1, PROM2, CYP4F8, BRD4, PGRMC1, HERPUD1, KDM3B, MDM4, MYCN, DRD4, HCAR1, CYGB, MAP3K5, BEX1, ABHD12, TMBIM4, RB1, EGR1, PSAT1, GRIA3, SFN, INTS2, SLC25A28, CISD1, DRD5, SRC, NR1D1, ADAM23, CD82, PIR, SUV39H1, IREB2, MIOX, DECR1, TF, MEF2C, SOCS1, OTUB1, P4HB, TP53, PARP10, SLC38A1, ECH1, SIRT6, NOX1, SLC39A14, MLLT1, TSC22D3, ATF4, HELLS, FANCD2, TFR2, CYB5R1, RBMS1, SLC2A6, MFN2, LGMN, GSTZ1, LAMP2, PARP6, TMSB4Y, HMOX1, TYRO3, PIEZO1, DHODH, CBS, ATG4D, SCP2, BLM, YY1AP1, HILPDA, ACSL1, NCOA3, CREB1, NR4A1, ATG3, PDK4, ALOX12, MAP3K11, TFAP2A, CISD2, ATG13, MIB1, DDIT4, SQSTM1, FNDC5, PPARA, EPAS1, ANO6, PAQR3, PARP15, SLC7A5, KEAP1, YWHAE, USP7, KLHL24, TXNIP, SNX4, G6PD, HBA1, SLC1A4, ULK2, ATP5MC3, ANGPTL7, SRXN1, EIF2S1

Column: ADVS-12-e00019-s004.docx-0-Gene
Genes (11): ACSL4, TFRC, SLC7A11, MTCH2, IL6, GPX4, ATF4, E2F4, SCD, YAP1, GAPDH

Column: ADVS-12-e00019-s003.xlsx-Supplementary_Figure_S4-Unnamed_2
Genes (11): GCH1, FTH1, ATF4, MTCH2, TFRC, ACSL4, SCD, GPX4, SLC7A11, YAP1, DHODH
